Paper: PMC7765048
Source: Rummagene, which extracts columns of genes from supplementary tables. Genes are given as human symbols even where the study used another organism, and not in the table's order.

Column: ijms-21-09501.nxml--Unnamed_0
Caption: on various nonhistone substrates, many of which are transcription factors (TFs) and chromatin-associated proteins (**Table 1**)  Summary of nonhistone substrates of EZH2, methylation site, and related biological functionNuclear substrateEZH2EolASTAT3K49-me2PCNAARGATA4PLZFRORαCytosolic substrate
Genes (6): ZBTB16, PCNA, STAT3, GATA4, AR, EZH2
